Paper: PMC7801402
Gene lists read by software from the paper's tables and supplementary files (Rummagene). Names were converted to human gene symbols, whatever the organism studied; row order is not kept.

Column: 41389_2020_290_MOESM10_ESM.docx-0-Genes
Caption: analysis identified p21 as a downstream target of METTL3 (Supplementary Results, Supplementary Tables S3, **S4**)  Table S4
Genes (8): ATR BBC3 CASP3 CASP9 CCND1 CCNG2 CDKN1A THBS1
